Gene lists read by software from the paper's tables and supplementary files (Rummagene). Names were converted to human gene symbols, whatever the organism studied; row order is not kept.

Genes (5): FGF6 IGFBP4 IL13 IL1B TPO
Column: MI2019-6768504.nxml--B

Paper: PMC6558604
